Paper: PMC6804253
Gene lists read by software from the paper's tables and supplementary files (Rummagene). Names were converted to human gene symbols, whatever the organism studied; row order is not kept.

Column: cb9b00560_si_002.xlsx-1q3p-Unnamed_0
Caption: cb9b00560_si_002.xlsx
Genes (5): C2 C3 C4A C5 C6
